Paper: PMC10121712 (part 27 of 38)
Source: Rummagene, which extracts columns of genes from supplementary tables. Genes are given as human symbols even where the study used another organism, and not in the table's order.

Column: 41467_2023_37437_MOESM11_ESM.xlsx-OPCs_3_all-Unnamed_0
Caption: compared to all other cell states in the same cell type (Supplementary Datasets 7, **8**)  Supplementary Dataset 8
Genes (1905): ABCA2 ABCA6 ABCA8 ABCC10 ABCC8 ABHD17B ABLIM1 ABLIM2 ABR ABTB2 ABTB3 ACACB ACADSB ACER3 ACSL1 ACSS2 ACTN1 ACYP2 ADAM10 ADAM11 ADAM33 ADAMTS18 ADAMTS20 ADAMTS4 ADAMTSL1 ADAMTSL3 ADARB2 ADCY2 ADCY5 ADD2 ADD3 ADGRA1 ADGRB3 ADGRE2 ADGRL1 ADGRL2 ADIPOR2 ADO ADRA1B ADSS2 AFF1 AFF2 AFF3 AFG2B AFMID AGAP1 AGBL4 AGO3 AGPAT4 AGPS AGTPBP1 AIFM3 AJM1 AK3 AK5 AKAP10 AKAP12 AKAP19 AKAP6 ALCAM ALDH1A2 ALDH3A2 ALG13 ALG5 AMD1 AMER2 AMOTL2 AMPD3 AMPH ANAPC16 ANAPC5 ANGEL2 ANGPT1 ANGPTL2 ANK1 ANK2 ANK3 ANKIB1 ANKRD13A ANKRD17 ANKRD18A ANKRD23 ANKRD28 ANKRD30B ANKRD30BL ANKS1B ANKUB1 ANLN ANO4 ANXA11 ANXA4 AOPEP AP3B1 APBB1IP APBB2 APLP1 APPBP2 APPL2 ARAP2 ARFGEF3 ARGLU1 ARHGAP17 ARHGAP21 ARHGAP23 ARHGAP24 ARHGAP26 ARHGAP35 ARHGAP44 ARHGAP5 ARHGDIG ARHGEF2 ARID4B ARL8A ARMC1 ARPP21 ARRDC2 ASAP1 ASIC2 ASPA ASPHD1 ATAD3C ATE1 ATG13 ATG4B ATG4C ATN1 ATOX1 ATP11A ATP11C ATP2B1 ATP2B2 ATP5F1D ATP5F1E ATP8A1 ATP8A2 ATRNL1 ATXN3 B4GALT6 BAIAP2 BASP1 BAZ1A BAZ2B BBIP1 BBLN BBS9 BBX BCAS1 BCL11A BCL11B BCL2 BCL2L1 BEST1 BHLHE41 BICC1 BID BIN1 BIRC6 BMPER BMPR2 BMX BOK BRD9 BRMS1L BSN BTAF1 BTBD1 BTBD3 C10orf90 C11orf87 C12orf76 C1GALT1 C1QTNF4 C1orf115 C1orf122 C1orf198 C1orf52 C21orf91 C4orf50 C8orf34 C9orf85 CA2 CABP1 CACNA1A CACNA1B CACNA1C CACNA1D CACNA1E CACNA1G CACNA1I CACNA2D1 CACNA2D3 CACNB1 CACNB2 CACNB4 CACNG2 CACNG3 CACNG8 CADM1 CADPS CALB2 CALD1 CALM1 CALM3 CALY CAMK1D CAMK1G CAMK2A CAMK2B CAMK4 CAMKK1 CAMKV CAMSAP2 CAMSAP3 CAP2 CAPS2 CARNS1 CBLN2 CBR1 CBR4 CCBE1 CCDC122 CCDC59 CCDC85A CCDC85B CCDC88A CCDC90B CCK CCND2 CCNY CCP110 CCSER1 CCSER2 CCT4 CD164 CD22 CD55 CD9 CDC14B CDC27 CDC42BPA CDC42EP1 CDH10 CDH12 CDH13 CDH18 CDH20 CDH8 CDH9 CDK13 CDK17 CDK18 CDK19 CDK5R1 CDK5R2 CDK5RAP2 CDK6 CDKN1C CDS1 CEBPB CEBPD CELF2 CELF4 CELF5 CEND1 CEP162 CEP170 CERCAM CERS6 CES4A CFAP221 CFAP299 CFL2 CFLAR CGGBP1 CHADL CHD3 CHD4 CHD5 CHGA CHGB CHKA CHM CHN1 CHORDC1 CHRM2 CHRM3 CHRNA7 CIAO2A CILK1 CIT CLASP2 CLCA4 CLCN4 CLCN6 CLDN15 CLDND1 CLEC2D CLEC2L CLIC4 CLIP3 CLIP4 CLK4 CLMN CLMP CLNS1A CLSTN1 CLSTN2 CLVS1 CLVS2 CNDP1 CNOT2 CNOT4 CNP CNR1 CNTN1 CNTN2 CNTN3 CNTN4 CNTN5 CNTNAP2 CNTNAP3B CNTNAP4 CNTNAP5 COBL COBLL1 COG5 COL18A1 COL19A1 COL21A1 COL4A5 COLGALT2 COPA CORO2B CORO6 CPB1 CPD CPEB1 CPEB2 CPED1 CPLX1 CPLX2 CPM CPNE2 CPOX CPPED1 CPQ CPSF6 CPXM2 CR1 CRB1 CRB2 CREB5 CREG2 CRTC3 CRYAB CRYBG3 CRYL1 CSAD CSMD1 CSMD2 CSMD3 CSPG5 CSRP1 CSTF2 CTBP2 CTNNA2 CTNNA3 CTSL CTXN1 CUEDC1 CX3CL1 CXCL14 CYP27A1 CYP7B1 CYREN CYRIA CYTH1 DAAM2 DAB1 DAD1 DAPK1 DAPK2 DBP DCC DCLK1 DCP1A DCUN1D1 DCX DDHD1 DDN DDX17 DDX5 DDX55 DDX6 DENND11 DEPTOR DGKI DHCR24 DHFR DHX32 DHX35 DICER1 DIP2B DIP2C DIPK1C DIPK2A DIPK2B DIRAS1 DIS3L DIS3L2 DISP2 DKK3 DLC1 DLG1 DLG4 DLGAP1 DLGAP2 DLGAP3 DMD DMTF1 DMTN DNAH12 DNAJB1 DNAJB6 DNAJC10 DNAJC27 DNAJC6 DNHD1 DNM1 DNM3 DOCK1 DOCK10 DOCK4 DOCK5 DOCK8 DOCK9 DOK6 DOP1B DPF3 DPP10 DPP6 DPP7 DPY19L4 DPYD DPYSL2 DPYSL5 DRC4 DST DTWD1 DUSP16 DUSP22 DUSP8 DYM DYNC1LI2 DYSF ECE1 ECPAS EDA EDIL3 EEF1A1 EEF1A2 EEIG1 EFHD1 EFNA5 EGFL7 EGFR EIF1 EIF3M EIF4G3 EIF5 ELAPOR2 ELAVL2 ELAVL4 ELF1 ELL2 ELMO1 ELMOD3 ELOVL1 ELOVL5 ELOVL7 ELP2 EMB EMC2 EMC7 EMX1 ENAH ENC1 ENDOD1 ENO2 ENOSF1 ENOX1 ENOX2 ENPP2 ENPP4 ENPP6 ENTREP2 EPB41L2 EPC1 EPHA10 EPHA4 EPHA5 EPHA6 EPHA7 EPHB1 EPHB6 EPS15 ERBB4 ERBIN ERC2 ERCC8 ERMN EVI2A EVI5 EVI5L EXOC6B FA2H FAIM2 FAM107B FAM114A1 FAM124A FAM13B FAM13C FAM153A FAM171A1 FAM217B FAM241B FANCB FAR1 FAR2 FAXDC2 FBLL1 FBRSL1 FBXL19 FBXL7 FBXO32 FBXO7 FCHO1 FDFT1 FERMT2 FEZ1 FEZ2 FGD4 FGF1 FGF13 FGF14 FGFR1OP2 FGFR2 FHIT FIBIN FIS1 FKBP5 FLRT2 FMN1 FMN2 FMNL2 FNBP1 FNDC3A FNIP2 FOLH1 FOXO1 FRAS1 FRK FRMD4B FRMD5 FRMPD3 FRMPD4 FRRS1L FRS2 FRYL FSCN1 FSTL4 FSTL5 FTH1 FTL FTO FUBP1 FUT8 FXR1 FXYD7 FYCO1 FYN G3BP1 GAB1 GAB2 GABBR2 GABPA GABRA1 GABRA2 GABRA4 GABRA5 GABRB1 GABRB2 GABRB3 GABRD GABRG1 GABRG2 GABRG3 GAD2 GALC GALNT14 GALNT15 GALNT16 GALNT17 GALNT18 GALNT6 GALNT9 GALNTL6 GAPDH GAPVD1 GAREM1 GATAD1 GATM GBE1 GCA GCLC GDA GDAP1L1 GFAP GFM2 GFRA2 GIGYF2 GJB1 GJC2 GLCE GLDN GLIS1 GLRA2 GLRA3 GLS2 GLTP GLUL GNAI1 GNAI3 GNAL GNAO1 GNAS GNB5 GNG3 GNPAT GNPDA1 GOLGA7 GOLGA7B GOLGB1 GPATCH8 GPC6 GPHN GPM6B GPR158 GPR17 GPR37 GPR63 GPRC5B GPSM2 GRB10 GREM1 GREM2 GRIA1 GRID1 GRID2 GRIK1 GRIK2 GRIN1 GRIN2A GRIN2B GRIN3A GRIP1 GRIP2 GRM1 GRM3 GRM5 GRM7 GRM8 GSDMB GSN GSTP1 GTF2F2 GTF2H2C GTF3C3 GUCY1A1 GUCY1B1 GUF1 GULP1 GXYLT2 H1-10 H2AC6 HACD1 HAPLN2 HAPLN4 HBP1 HBS1L HCFC2 HCN1 HEATR5A HECW1 HELZ HEMK2 HEPACAM HERC4 HERPUD1 HEY2 HHIP HIF3A HIPK2 HK1 HLF HMGCLL1 HNRNPA0 HNRNPA2B1 HNRNPC HNRNPU HOMEZ HOOK1 HOOK3 HPCAL4 HPS5 HRH2 HRH3 HS3ST1 HS3ST5 HS6ST3 HSCB HSD11B1 HSD17B4 HSP90AA1 HSPA1A HSPA1B HSPA2 HSPA4 HSPD1 HTATIP2 HTR1E HTR2A HYCC2 IBTK ID2 IDE IDS IFIT2 IFNGR1 IFT88 IGF1 IGFBP5 IGSF11 IL12RB2 IL1RAPL1 IL1RAPL2 IMMP1L IMMP2L INA INF2 INKA2 INPP1 INPP4B INSIG1 INSR INVS IP6K3 IQCJ-SCHIP1 IQCK IQGAP1 IQSEC3 ITCH ITFG2 ITGA2 ITGB1 ITGB8 ITPKB ITPRID2 IVNS1ABP IWS1 JAG2 JAKMIP1 JAKMIP3 JAM3 JARID2 JHY JMY JPH3 JPH4 KALRN KANK1 KAZN KBTBD3 KCNAB1 KCNAB2 KCNB1 KCNB2 KCNC1 KCNC2 KCNC3 KCND2 KCND3 KCNH1 KCNH7 KCNH8 KCNIP4 KCNJ10 KCNJ2 KCNJ3 KCNJ4 KCNJ6 KCNK12 KCNMA1 KCNMB4 KCNQ3 KCNQ5 KCNT1 KCTD16 KDM4C KDM5A KDM6A KDSR KHDRBS2 KIAA0319 KIAA1217 KIAA1549L KIAA1755 KIAA1958 KIF13B KIF1B KIF1C KIF21A KIF2A KIF3A KIF3C KIF6 KIFC2 KIRREL3 KLF12 KLF16 KLHL2 KLHL24 KLHL29 KLHL3 KLHL32 KLHL4 KLHL5 KLK6 KMT2C KMT2E KNDC1 KNOP1 KRIT1 KSR2 LAMA2 LAMA3 LAMP1 LAMP2 LANCL1 LAP3 LARP6 LBR LCORL LDB2 LDB3 LDLRAP1 LGALS3BP LGI3 LGR5 LHFPL4 LHPP LIMCH1 LINGO1 LINGO2 LIPA LITAF LMTK1 LPAR1 LPGAT1 LRCH3 LRFN2 LRFN5 LRIG1 LRIG3 LRP1 LRP1B LRP2 LRRC1 LRRC4C LRRC63 LRRC69 LRRC8A LRRFIP2 LRRTM4 LSM14A LSS LY6E LY6H LYPD6B LYPLAL1 LZTS3 MACROD2 MADCAM1 MAFB MAG MAGI2 MAGI3 MAL MAL2 MAML2 MAML3 MAN1A1 MAN2A1 MAN2A2 MANBA MAP1A MAP1B MAP2K4 MAP3K2 MAP3K21 MAP3K9 MAP4 MAP4K4 MAP4K5 MAP6 MAP7 MAP7D2 MAPK10 MAPK11 MAPK8IP2 MAPRE2 MARCHF1 MARCHF11 MARCHF4 MARCHF7 MARCHF8 MARK3 MAST4 MAT2A MBNL1 MBNL2 MBOAT2 MBP MBTD1 MCHR2 MCTP1 MED27 MEF2C MEGF10 MEGF9 MEIS1 MET METTL15 METTL3 MFAP3L MFN1 MGA MGAT4C MGAT5 MGAT5B MICAL2 MICAL3 MID1IP1 MIER1 MIGA1 MINDY2 MITF MKX MLIP MLXIPL MMD2 MMS19 MOB3B MOBP MOG MON2 MOSPD2 MPDZ MPPED1 MPST MROH1 MROH6 MRPL39 MRPL48 MRPS5 MRTFB MSH6 MSRA MT-ATP6 MT-ATP8 MT-CO1 MT-CO2 MT-CO3 MT-CYB MT-ND1 MT-ND2 MT-ND3 MT-ND4 MT-ND4L MT-ND5 MT-ND6 MTDH MTF2 MTFR1 MTMR10 MTMR2 MTMR7 MTREX MTUS1 MTUS2 MVB12B MYEF2 MYL11 MYLIP MYLK MYO18A MYO1D MYO1E MYO5B MYO6 MYO9A MYRF MYRIP MYT1L N4BP2L2 NAA25 NAA35 NACAD NADSYN1 NAIP NALCN NALF1 NAP1L2 NAP1L3 NARS1 NASP NAV3 NBEA NBL1 NBPF12 NCALD NCAM1 NCAM2 NCDN NCEH1 NCKAP5 NCOA7 NCS1 NDE1 NDFIP2 NDRG1 NDRG2 NDRG4 NDST3 NEBL NEDD4L NEFH NEFL NEFM NEGR1 NEK10 NEK7 NELL1 NELL2 NEO1 NETO1 NEURL1 NEUROD2 NFASC NFE2L2 NFKB1 NFKBIZ NGEF NGF NHS NINJ2 NIPAL3 NIPBL NISCH NKAIN1 NKAIN2 NKX2-2 NKX6-2 NLK NMNAT2 NNAT NOS1AP NOVA2 NPC1 NPL NPM1 NPR3 NPTX1 NR2F2 NRCAM NRDE2 NRG1 NRG3 NRGN NRIP3 NRN1 NRSN2 NRXN1 NRXN2 NRXN3 NSD1 NSF NSL1 NSMCE2 NSRP1 NT5DC1 NTRK3 NUDT5 NUFIP2 NUP210L NWD2 NXPE3 NXPH1 NYAP2 OCA2 ODAD4 OFD1 OLA1 OLFM1 OLFM3 OPALIN OPCML OPRD1 OR2L5 OSBPL10 OSBPL1A OSBPL3 OSBPL9 OTUD4 OTUD7A OTUD7B OXNAD1 OXR1 P2RX7 P2RY11 PACRG PACS2 PACSIN1 PADI2 PAFAH1B1 PAIP2B PAK3 PALM2AKAP2 PALS1 PAM PAPOLA PARD3B PARM1 PARP1 PARP6 PAXBP1 PCDH19 PCDH9 PCLO PCMTD2 PCSK1N PCSK2 PCSK6 PDCD10 PDCD6IP PDE10A PDE1A PDE1C PDE2A PDE4A PDE4B PDE4D PDE6B PDE7B PDE8A PDIA3 PDIA4 PDK4 PDLIM5 PDS5A PDXK PDZD4 PDZRN3 PDZRN4 PEX5L PGM2L1 PGM5 PHACTR1 PHC3 PHF10 PHF12 PHF14 PHIP PHLDB1 PHLPP1 PHTF2 PHYHIP PHYKPL PI16 PICALM PIEZO2 PIGQ PIH1D1 PIK3C2B PIK3C3 PIKFYVE PIP4K2A PIR PITPNM1 PKP4 PLA2G4C PLAAT3 PLCB1 PLCG2 PLCH1 PLCL1 PLCXD3 PLD1 PLD5 PLEKHA1 PLEKHA5 PLEKHA7 PLEKHB1 PLEKHG1 PLEKHG3 PLEKHH1 PLK2 PLOD3 PLP1 PLPP2 PLPPR5 PLS3 PLSCR4 PLXDC2 PLXNA2 PLXNA4 PMP22 PNMA2 PNMA3 PNPT1 PNRC1 POLK POLR2F POMT1 PPA1 PPFIA4 PPFIBP1 PPFIBP2 PPM1H PPP1R12B PPP1R14A PPP1R16B PPP1R21 PPP1R3E PPP1R3F PPP2R1A PPP2R2A PPP2R2B PPP2R2C PPP2R5A PPP3CA PPP4R2 PPP4R3A PRB2 PREX1 PREX2 PRICKLE2 PRIMA1 PRKAG1 PRKAG2 PRKAR1B PRKCB PRKD3 PRKDC PRKG1 PRKX PRLR PRMT8 PRPF40A PRR16 PRR18 PRR5L PRTFDC1 PRUNE2 PSD PSEN1 PSME4 PTAR1 PTBP2 PTCHD4 PTGES3 PTK2 PTK2B PTK7 PTMA PTP4A2 PTPDC1 PTPN11 PTPN13 PTPN20 PTPN5 PTPRB PTPRG PTPRK PTPRM PTPRN PTPRN2 PTPRR PTPRT PTPRZ1 PUM2 PUS10 PWWP2A PWWP2B PXK PYURF QDPR QKI RAB11FIP1 RAB11FIP2 RAB18 RAB27B RAB30 RAB37 RAB3A RAB3B RAB3C RAB3GAP2 RAB40B RAB6B RAD51B RAD9A RAI14 RALGAPA1 RALGAPA2 RALYL RAP1A RAP1GAP2 RAP1GDS1 RAPGEF1 RAPGEF5 RAPGEF6 RAPGEFL1 RARB RASAL2 RASD2 RASGEF1A RASGEF1B RASGEF1C RASGRP3 RASSF2 RBAK-RBAKDN RBFOX1 RBFOX3 RBIS RBM33 RBM48 RBMX RBPJ RDX REEP3 RELCH RELL2 RERG RETREG1 REXO2 RFC1 RFTN1 RFTN2 RGCC RGL1 RGS4 RGS6 RGS7 RHBDD1 RHBDD2 RHOBTB1 RHOG RICTOR RILPL1 RIMBP2 RIMS1 RIMS2 RIMS3 RIMS4 RIN2 RIPK1 RIPOR2 RMND5A RNASE1 RNASEH2B RNF13 RNF130 RNF141 RNF144A RNF170 RNF187 RNF208 RNF213 RNF220 RNH1 ROBO2 ROCK2 RORA RPH3A RPS27A RPS6 RPS6KA3 RPS9 RRBP1 RRN3 RSPO2 RSPRY1 RSRC2 RSU1 RTCB RTN4 RUFY3 RUNDC3A RUNDC3B RYBP RYK RYR2 S100B SAMD13 SAMD5 SASH1 SCAF11 SCAF8 SCAMP2 SCARB2 SCD SCN1A SCN1B SCN2B SCN3B SCRT1 SCYL3 SDCCAG8 SDF2 SDF4 SDHA SDK1 SEC11C SEC14L5 SEC63 SECISBP2 SECISBP2L SEL1L SELENOP SELENOW SEMA3B SEMA3C SEMA4B SEMA4D SEMA5A SEMA5B SEMA6A SEPSECS SEPTIN3 SEPTIN4 SEPTIN7 SEPTIN8 SEPTIN9 SESTD1 SETBP1 SETD2 SETX SEZ6 SEZ6L SEZ6L2 SF1 SFMBT2 SFSWAP SFT2D1 SGCE SGCZ SGK1 SGK3 SH3BP4 SH3D19 SH3GL2 SH3GL3 SH3RF3 SH3TC2 SHANK2 SHC2 SHC4 SHISA9 SHMT1 SHOC2 SHQ1 SHROOM4 SHTN1 SIDT1 SIK2 SIK3 SIRT2 SKIC3 SLAIN1 SLC11A2 SLC12A2 SLC12A5 SLC13A3 SLC17A7 SLC1A3 SLC20A2 SLC22A15 SLC22A23 SLC24A2 SLC25A12 SLC25A13 SLC25A16 SLC25A32 SLC26A3 SLC26A4 SLC26A5 SLC30A3 SLC30A7 SLC30A9 SLC31A2 SLC35B3 SLC35D2 SLC35E4 SLC35F1 SLC35F4 SLC35H1 SLC38A1 SLC38A11 SLC38A2 SLC38A9 SLC39A11 SLC44A1 SLC44A5 SLC45A3 SLC4A10 SLC5A11 SLC6A17 SLC6A7 SLC6A8 SLC7A11 SLC7A8 SLC8A1 SLC9A9 SLCO1A2 SLCO3A1 SLF2 SLIT2 SLIT3 SMAD2 SMAD5 SMARCA5 SMC6 SMURF1 SNAP23 SNAP25 SNAP91 SNAPC3 SNCB SNPH SNRPN SNTG1 SNX1 SNX10 SNX24 SNX27 SNX29 SNX30 SNX9 SOBP SORBS2 SORCS1 SORCS2 SORT1 SOS2 SOX2 SOX4 SOX6 SPAG9 SPARCL1 SPATA6 SPEF2 SPG11 SPG21 SPOCK1 SPOCK2 SPOCK3 SPP1 SPPL3 SPSB1 SPTAN1 SPTB SPTBN1 SPTBN4 SPTLC2 SQLE SRGAP2 SRP19 SRPK2 SRPK3 SRPRB SRRM1 SRRM3 SRRM4 SRSF11 SRSF6 SRSF7 SS18 SSBP4 SSH2 SSTR2 SSX2IP ST13 ST18 ST6GAL1 ST6GAL2 ST6GALNAC3 ST6GALNAC5 ST8SIA1 ST8SIA3 STAG2 STARD13 STARD9 STAT4 STEAP1B STIP1 STK10 STK3 STK39 STMN1 STMN2 STMN3 STMN4 STRN STRN3 STX1A STX1B STXBP1 STXBP3 STXBP5L SUCO SUGT1 SULT4A1 SUN2 SUPT3H SV2B SVEP1 SVIP SVOP SYBU SYCE2 SYN1 SYN2 SYN3 SYNDIG1 SYNE1 SYNGR1 SYNGR2 SYNGR3 SYNJ2 SYNPO SYNPO2 SYNPR SYPL1 SYT1 SYT12 SYT13 SYT16 SYT4 SYT5 SYT7 TACC1 TAFA1 TAFA2 TARS1 TARS3 TASOR TAX1BP1 TBC1D12 TBC1D15 TBC1D22A TBC1D5 TBCD TBL1XR1 TBXAS1 TCERG1L TCF12 TCF7L2 TCP11L2 TECPR2 TENM1 TENM2 TENM3 TENM4 TENT2 TESC TESK2 TESPA1 TET1 TEX2 TF TFEB TFIP11 THAP6 THBS2 THEM4 THOC1 THRB THSD7A THSD7B TIMM8B TIMP2 TJAP1 TJP1 TLCD3B TLE4 TM2D1 TM7SF3 TMC6 TMC7 TMCC2 TMEFF2 TMEM108 TMEM123 TMEM127 TMEM130 TMEM132D TMEM135 TMEM140 TMEM144 TMEM151A TMEM160 TMEM165 TMEM178B TMEM179B TMEM230 TMEM232 TMEM235 TMEM260 TMEM266 TMEM273 TMEM35A TMEM63A TMEM64 TMEM87A TMEM98 TMPRSS5 TMTC1 TMTC2 TMTC4 TMX1 TNFRSF21 TNRC18 TNS3 TOB2 TOGARAM1 TOM1L2 TP53TG5 TPCN1 TPD52 TPPP TRAPPC10 TRHDE TRIM2 TRIM9 TRIP12 TRMT10A TRMT9B TRPC4 TRPC4AP TRPC5 TRPC6 TRPM6 TSC22D1 TSC22D2 TSC22D3 TSC22D4 TSEN15 TSHZ2 TSHZ3 TSPAN15 TSPAN5 TSPAN7 TSPYL1 TTC27 TTC7A TTC9B TTC9C TTLL11 TTLL5 TTLL7 TTYH2 TUBA1A TUBB4A TUBB4B TULP3 TULP4 TXNIP TXNRD1 UACA UBA3 UBA6 UBE2D3 UBE2E1 UBE2E2 UBE2R2 UBE4A UCHL1 UCHL5 UFL1 UGT8 UNC13A UNC13C UNC5A UNC5B UNC5C UNC5D URI1 UROS USP15 USP31 USP32 USP34 USP40 USP47 USP48 USP54 USP6NL UST UTY UVRAG VAPA VCAN VMP1 VPS13A VPS13C VPS35L VPS4B VRK2 VSNL1 VSTM2A VSTM2L VWC2L WASF2 WASHC5 WDFY1 WDFY2 WDFY3 WDPCP WDR20 WDR44 WDR7 WHRN WIPF1 WNK1 WNK2 WSB1 WSCD2 WWOX WWP1 WWTR1 XKR4 XPO1 XRCC6 XRRA1 YIPF6 YPEL2 YWHAH YWHAQ ZBTB20 ZBTB44 ZC3H13 ZC3H7A ZCCHC4 ZCCHC7 ZDHHC11B ZDHHC20 ZEB1 ZEB2 ZFAND1 ZFAND3 ZFY ZFYVE16 ZIC1 ZMAT4 ZMYND19 ZNF16 ZNF264 ZNF281 ZNF292 ZNF302 ZNF384 ZNF385B ZNF385D ZNF431 ZNF487 ZNF529 ZNF536 ZNF568 ZNF611 ZNF621 ZNF638 ZNF644 ZNF649 ZNF652 ZNF677 ZNF706 ZNF708 ZNF782 ZNF786 ZNF800 ZNF804A ZNF83 ZNF862 ZXDC

Column: 41467_2023_37437_MOESM11_ESM.xlsx-OPCs_5_6-Unnamed_0
Caption: compared to all other cell states in the same cell type (Supplementary Datasets 7, **8**)  Supplementary Dataset 8
Genes (1866): A2M AAK1 ABCA1 ABCA2 ABCA8 ABCC4 ABCC9 ABCD2 ABCG1 ABHD12 ABHD18 ABI2 ABI3BP ABLIM1 ABR ACACB ACKR3 ACOT11 ACSBG1 ACSL1 ACSL4 ACSS1 ACSS3 ACTB ACTN1 ACTR2 ACTR3 ADAM10 ADAM28 ADARB2 ADCY2 ADCY3 ADCY7 ADCY8 ADCYAP1R1 ADD3 ADGRA3 ADGRB3 ADGRE2 ADGRL2 ADGRL3 ADGRV1 ADIPOR2 ADK ADPGK ADRA1A ADSS2 AEBP1 AFAP1L2 AGAP1 AGBL4 AGFG2 AGPS AGT AGTPBP1 AHCTF1 AHCYL1 AHCYL2 AHNAK AIDA AIFM3 AK3 AK4 AK5 AKAP12 AKAP13 AKNA ALCAM ALDH1A1 ALDH1L1 ALDH7A1 ALOX5 ALPK1 ALPK3 AMD1 AMER2 AMN1 AMOT AMPD3 ANAPC5 ANGEL1 ANGPT1 ANGPTL4 ANK2 ANK3 ANKDD1A ANKFN1 ANKIB1 ANKRD24 ANKRD44 ANKS1A ANKUB1 ANLN ANO4 ANO6 ANP32A ANTXR1 AOAH AP1B1 AP1S2 AP3B1 APAF1 APBB1IP APBB2 APC APCDD1 APLP1 APMAP APOC1 APOD APP AQP1 AQP4 AR ARHGAP12 ARHGAP15 ARHGAP21 ARHGAP22 ARHGAP24 ARHGAP25 ARHGAP27 ARHGAP29 ARHGAP32 ARHGAP39 ARHGAP42 ARHGAP45 ARHGAP5 ARHGAP6 ARHGEF1 ARHGEF10L ARHGEF12 ARHGEF26 ARHGEF4 ARID3A ARL15 ARL6IP5 ARMC3 ARMC8 ARMH1 ARNT2 ARPC5 ARPP21 ARRB2 ARRDC2 ARSJ ARVCF ARX ASAH1 ASAP2 ASAP3 ASNS ASPH ASPNAT ASRGL1 ASTN2 ATAD2B ATE1 ATF6 ATF7IP ATF7IP2 ATG4C ATG7 ATM ATOSB ATP11A ATP11B ATP13A4 ATP13A5 ATP1A2 ATP1B1 ATP1B2 ATP2B2 ATP2B4 ATP6V1B2 ATP8A1 ATP8B2 ATP8B4 ATXN1 B2M B3GALT5 B3GNT5 B4GALNT4 B4GALT1 BACH1 BAG3 BAIAP2 BAIAP3 BASP1 BBOX1 BBX BCAP31 BCAR3 BCAS1 BCAT2 BCHE BCKDHB BCL2 BCL6 BCR BHLHE41 BICC1 BICD1 BIN1 BLNK BMAL1 BMP2K BMPR1A BMPR1B BNC2 BOC BOK BST2 BTBD3 BTG1 C10orf90 C12orf75 C17orf67 C1GALT1 C1QA C1QB C1orf159 C1orf21 C3 CA2 CAB39 CAB39L CABLES1 CACHD1 CACNA1A CACNA1B CACNA2D1 CACNA2D3 CACNB2 CACNG5 CADM1 CAMK2B CAMK2G CAMTA1 CAP1 CAP2 CAPN2 CAPZB CARD11 CARD8 CARMIL1 CARNMT1 CASKIN1 CASP1 CASP4 CASS4 CCDC112 CCDC200 CCDC85C CCDC88A CCM2 CCND3 CCNG2 CCNH CCNL1 CCNT2 CCP110 CCT7 CD109 CD14 CD163L1 CD22 CD247 CD38 CD4 CD44 CD46 CD55 CD58 CD74 CD83 CD86 CD9 CDC14A CDC42EP4 CDC42SE2 CDH13 CDH2 CDH20 CDH23 CDH4 CDHR3 CDIN1 CDK17 CDK18 CDK19 CDK6 CDK8 CDKAL1 CDKN1C CDR2 CEBPD CEMIP2 CEP112 CEP126 CEP128 CEP170 CEP192 CEP85 CERCAM CFAP47 CFAP54 CFAP97 CFL1 CFLAR CGAS CGNL1 CHD7 CHI3L1 CHN1 CHORDC1 CHPF CHPT1 CHST11 CHST15 CHSY3 CIITA CKB CLASP2 CLDN10 CLDND1 CLEC2D CLIC2 CLIP1 CLMN CLSTN1 CLU CMC1 CMKLR1 CMTM7 CNDP1 CNN3 CNP CNPY3 CNTFR CNTN1 CNTN2 CNTNAP3 CNTNAP3B CNTNAP4 CNTRL COBL COG5 COL21A1 COL23A1 COL27A1 COL5A3 COLEC12 COLGALT1 COP1 CORO1A CORO1C COTL1 CP CPE CPEB3 CPEB4 CPED1 CPLANE1 CPM CPNE2 CPNE8 CPOX CPPED1 CPT1A CPVL CRB1 CRB2 CRBN CREBRF CREG1 CRELD1 CRMP1 CSF1 CSF1R CSF2RA CSMD1 CSRP2 CST3 CSTPP1 CTDSPL CTNNA2 CTNNA3 CTNNBL1 CTNND2 CTSB CTSC CTSL CTSS CTSZ CTTNBP2 CTTNBP2NL CTXND1 CXADR CXCR4 CYB5B CYBA CYFIP1 CYP27A1 CYP46A1 CYRIB CYSTM1 CYTH1 DAAM1 DAB2IP DAP DAPK1 DCHS2 DCLK1 DCLK2 DCP2 DDAH1 DDR2 DDX5 DDX6 DENND11 DENND3 DENND5B DEPTOR DEXI DGKG DHFR DHRSX DIAPH2 DICER1 DIO2 DIP2B DISC1 DKK3 DLC1 DLG1 DLG2 DMGDH DNAH7 DNAJB6 DNAJC3 DNAJC6 DNM2 DOCK10 DOCK11 DOCK2 DOCK4 DOCK5 DOCK7 DOCK8 DOCK9 DOK5 DPF1 DPP10 DPP6 DPYD DPYSL2 DRAM2 DRC11 DRC4 DSCAM DST DTNA DTNB DUSP1 DUSP10 DYM DYNC2H1 DYNLT1 E2F3 ECE1 ECHDC2 EDA EDIL3 EDNRB EED EEFSEC EEIG2 EFCAB13 EFEMP1 EFHC2 EFL1 EFNA5 EFNB2 EFR3B EGF EGFR EGLN3 EHBP1 EIF2AK2 EIF4A2 ELAPOR2 ELF1 ELF2 ELK3 ELK4 ELL2 ELMO1 ELMO2 ELOVL2 ELOVL6 ELP4 EMC10 EML4 EML6 EMX2 ENHO ENO1 ENOX1 ENOX2 ENPP2 ENTPD1 ENTREP1 EPB41 EPB41L2 EPB41L3 EPG5 EPHA4 EPHA6 EPHB1 EPHX1 EPS15L1 EPSTI1 ERAP1 ERBB4 ERI3 ERICH1 ERMN ESRRG ETNPPL ETV6 EVC2 EVL EXOC6B EXPH5 EYA1 EYA2 EYA3 EZR F3 FA2H FAM107A FAM107B FAM124A FAM135B FAM149A FAM168A FAM171A1 FAM171B FAM174B FAM177A1 FAM184A FAM227A FAM91A1 FANCL FANK1 FAP FAR2 FARP1 FAT1 FAT3 FBXL7 FBXO17 FBXO2 FCGBP FCGR2A FCHO1 FCHSD2 FERMT2 FGD3 FGD4 FGD6 FGF2 FGFR1 FGFR3 FGFRL1 FHOD3 FKBP5 FLI1 FLRT2 FLRT3 FLT1 FMN1 FMN2 FMNL1 FMNL3 FNBP1 FNIP2 FOLH1 FOXO1 FOXP1 FOXP2 FRMD4A FRMD4B FRMD5 FRMPD2 FRYL FSCN1 FSTL1 FSTL3 FTL FUT9 FYB1 FYN FZD3 GAA GAB1 GAB2 GAB3 GABBR1 GABBR2 GABRA2 GABRB1 GABRG1 GAL3ST4 GALNT1 GALNT10 GALNT18 GAN GAREM1 GAS2L1 GAS7 GCA GDI2 GFAP GFPT2 GIT2 GJA1 GJB6 GLDN GLI2 GLI3 GLIS3 GLUD1 GLUL GMPR GNA14 GNAI1 GNAI2 GNAQ GNB4 GNG12 GOLGA7 GOLIM4 GPAM GPC4 GPC5 GPM6A GPR137C GPR155 GPR37 GPR37L1 GPR75-ASB3 GPRIN3 GPT2 GRAMD1B GRAMD1C GRAMD2B GRB10 GRB2 GREB1 GREM1 GRID2 GRIN2C GRIN3A GRN GSDMD GSDME GSN GSTM5 GYG2 GYPC H2AC6 HACD3 HAP1 HAPLN2 HAVCR2 HBS1L HCLS1 HDAC11 HDAC9 HDGF HDGFL3 HEATR4 HECW2 HELZ HEPACAM HEPH HERC1 HERC4 HGF HHIP HIF1A HIF3A HIP1 HIVEP1 HLA-B HLA-DPA1 HLA-DPB1 HLA-DRA HLA-DRB1 HLA-E HMGB1 HNMT HNRNPU HOPX HPGDS HPRT1 HPSE2 HRH1 HS3ST4 HSD17B4 HSP90AA1 HSP90AB1 HSPA12A HSPA1A HSPA2 HSPA6 HSPB1 HSPB8 HSPBAP1 HSPH1 IARS1 IBTK ICA1 ID3 ID4 IER5 IFI16 IFI44 IFI44L IFITM3 IFNAR1 IFNGR1 IFNGR2 IFRD1 IFT140 IGFBP7 IGSF21 IKZF1 IL10RA IL13RA1 IL16 IL17D IL17RA IL17RB IL1RAPL1 IMMP2L INPP5D INSIG2 INTS6L INTU IPCEF1 IQCK IQCM IQGAP1 IQGAP2 IRAG1 IRAK3 ITCH ITGA2 ITGA6 ITGA7 ITGAL ITGAX ITGB2 ITGB4 ITGB8 ITM2B ITM2C ITPKB ITPR1 ITSN1 ITSN2 IVNS1ABP IWS1 JAK2 JAK3 JAKMIP1 JAKMIP2 JAM3 JAZF1 JMJD1C JUND KALRN KANK1 KAT6A KCNA2 KCNAB1 KCND3 KCNE1 KCNE4 KCNH8 KCNIP4 KCNJ2 KCNJ3 KCNK13 KCNMB4 KCNN3 KCNQ1 KCNQ3 KCNS3 KCTD1 KCTD12 KDM4C KDM6A KHDRBS2 KHDRBS3 KIAA0319 KIAA1328 KIAA1671 KIF13B KIF16B KIF1B KIF21A KIRREL3 KITLG KLF3 KLHL2 KLHL25 KLHL32 KLHL6 KNDC1 KRAS KRIT1 KTN1 KYNU L3MBTL4 LAIR1 LAMA1 LAMA3 LAMA5 LAMB2 LAMC1 LAMP2 LANCL1 LAPTM5 LAT2 LAYN LCNL1 LCORL LDB3 LDLRAD4 LGALS9 LGI1 LGI3 LGI4 LGR4 LHFPL2 LHFPL3 LHFPL6 LHX2 LIFR LILRB1 LIMCH1 LIPA LITAF LMBR1L LMNTD1 LMO3 LPAR1 LPAR6 LPCAT2 LPGAT1 LPIN1 LRATD2 LRCH1 LRIG1 LRMDA LRP1B LRP2 LRRC28 LRRC3B LRRC63 LRRC7 LRRFIP1 LRRIQ1 LRRK1 LRRK2 LSAMP LSMEM1 LTBP1 LUC7L3 LY96 LYN LYPD6 LZTS2 MACF1 MAD1L1 MAF MAG MAGI2 MAGI3 MAL MAML3 MAN1A1 MAN1A2 MAN2A1 MAN2B1 MANBA MAOA MAOB MAP2K1 MAP3K3 MAP3K5 MAP3K8 MAP4 MAP7 MAPK10 MAPK14 MAPK4 MARCHF1 MARCHF3 MARK4 MASP1 MAST3 MAST4 MBD4 MBNL1 MBNL3 MBP MCC MCF2L MCM3AP MCTP1 MDFIC MDGA2 MDM2 MECP2 MED12L MED13L MED14 MED21 MEF2A MEF2C MEGF10 MEGF11 MEGF9 MEIS2 MERTK METRN METTL21A MFAP3L MFSD1 MFSD12 MFSD8 MGAT1 MGAT4A MGAT4C MGAT5 MGLL MGST1 MGST2 MIA3 MICALL2 MICU3 MID1 MID1IP1 MINDY2 MIS18BP1 MITF MKLN1 MLC1 MLKL MLXIP MLXIPL MMD MMP16 MOBP MOG MOK MORC3 MOSPD2 MRAS MRC2 MS4A6A MSI2 MSN MSR1 MSRB3 MSX1 MT-ATP6 MT-CO1 MT-CO2 MT-CO3 MT-CYB MT-ND2 MT-ND3 MT-ND4 MT-ND5 MT1E MT1F MT1G MT1M MT2A MT3 MTARC2 MTHFD1L MTSS1 MTSS2 MTURN MVB12B MX1 MX2 MXI1 MYBPC1 MYCBP2 MYLK MYO1D MYO1E MYO1F MYO9B MYOF MYRF NAA16 NAAA NABP1 NAGK NALF1 NAV2 NAV3 NBPF19 NCAN NCF1 NCK2 NCKAP1 NCOA1 NCOA3 NCOA6 NCOA7 NCS1 NDFIP1 NDRG1 NDRG2 NEBL NECAB1 NEK10 NEK11 NEK6 NFAM1 NFASC NFAT5 NFATC2 NFIA NFIB NFKB1 NHS NIBAN1 NINJ1 NINJ2 NIPAL2 NIPAL3 NIPBL NKAIN2 NKAIN3 NKX6-2 NLGN1 NLK NLRP1 NOCT NOL4L NOTCH2 NPAS2 NPAS3 NPNT NQO1 NR2C2 NR2E1 NR2F1 NR3C1 NRG3 NRIP1 NRP2 NRXN1 NSMAF NSMCE2 NSUN7 NT5DC1 NTM NTRK2 NTRK3 NTSR2 NUAK1 NWD1 OAF ODAD3 OLFM2 OLR1 OPALIN OPCML OS9 OSBPL1A OSBPL6 OSBPL9 OSMR OSTF1 OTULIN OTULINL OXR1 P2RX4 P2RX7 P2RY12 P4HA1 P4HA2 PACS1 PADI2 PAG1 PALD1 PALLD PALM PALM2AKAP2 PAMR1 PAN3 PAPLN PARD3 PARD3B PARP14 PARP4 PARP8 PARVA PARVG PATJ PAX6 PBX1 PBX3 PBXIP1 PCDH15 PCED1B PCID2 PCM1 PCNX2 PCP4 PCSK5 PCSK6 PDE1A PDE1C PDE3A PDE3B PDE4B PDE4DIP PDE7B PDE8A PDGFRB PDK3 PDLIM5 PDZRN3 PECAM1 PELI1 PER3 PEX5L PFKP PGAM2 PGCKA1 PGM5 PGS1 PHACTR2 PHACTR4 PHC2 PHC3 PHF20 PHF21B PHIP PHYHD1 PIAS1 PICALM PIEZO2 PIK3AP1 PIK3C2A PIK3CD PIK3R1 PILRA PIP4K2A PIP5K1C PIR PITPNC1 PITPNM2 PKD2 PKDCC PKIA PKNOX2 PLA2G4A PLA2G7 PLAAT3 PLAG1 PLAGL1 PLB1 PLCB1 PLCD3 PLCE1 PLCH1 PLCL1 PLCL2 PLD1 PLEC PLEKHA1 PLEKHA5 PLEKHA6 PLEKHA7 PLEKHB1 PLEKHB2 PLEKHG1 PLEKHG3 PLEKHH1 PLIN4 PLK5 PLLP PLOD2 PLOD3 PLP1 PLPP1 PLPP2 PLPP3 PLPPR1 PLSCR4 PLXDC2 PLXNA2 PLXNB1 PLXND1 PMEPA1 PNN POFUT3 POLB PON2 PON3 POU2F2 POU3F2 PPARA PPARG PPARGC1A PPARGC1B PPFIA1 PPFIBP2 PPIG PPM1B PPP1R1B PPP1R21 PPP1R3C PPP2CB PPP2R2A PPP2R2B PPP2R2C PPP2R3C PPP4R4 PRAM1 PRCP PRDM16 PRDM5 PRDX6 PREX1 PREX2 PRICKLE2 PRIM2 PRKAG2 PRKCA PRKCB PRKD1 PRKD3 PRKG1 PRKX PROX1 PRP4K PRPF38B PRPF39 PRRC2C PRRT1 PRRX1 PRUNE2 PSAP PSAT1 PSD2 PSD3 PSEN1 PSMA1 PSME3IP1 PSME4 PTAFR PTBP3 PTCHD1 PTCHD4 PTDSS1 PTK2B PTMA PTPA PTPN13 PTPN18 PTPN2 PTPN9 PTPRC PTPRD PTPRE PTPRJ PUM2 PWWP2A PXK PYGM QDPR QSER1 QTMAN R3HCC1L RAB10 RAB1A RAB20 RAB22A RAB3IP RAB6B RABGAP1L RAD21 RAD51B RALGAPA2 RANBP3L RAP1A RAP1B RAPGEF1 RAPGEF3 RAPGEF5 RARB RASA2 RASAL2 RASGEF1C RASGRF2 RASGRP3 RASSF1 RASSF2 RASSF3 RAVER2 RB1 RBFOX2 RBM33 RBM47 RBMS1 RBMS3 RBPMS RCBTB2 RCOR1 RCSD1 REEP3 REL REPS1 REPS2 RERG RESF1 RFTN2 RFX2 RFX3 RFX4 RFX7 RGL1 RGMA RGS1 RGS20 RGS3 RGS7 RGS9 RHBDD3 RHBDF2 RHOBTB1 RHOBTB3 RHOJ RHOT1 RHPN1 RHPN2 RICTOR RIDA RIMKLB RIMS1 RIN3 RIPK2 RIPOR2 RNASE1 RNF125 RNF13 RNF130 RNF138 RNF144B RNF149 RNF157 RNF19A RNF2 RNF213 RNF220 ROCK1 ROR1 ROR2 RORA RORB RPL4 RPS19 RPS27L RPS6KA1 RPS6KA2 RPS6KA3 RREB1 RSRP1 RTCA RTN4 RTTN RUBCNL RUFY3 RUNX1 RUNX2 RUSC1 RYBP RYR2 RYR3 S100A11 SAMD12 SAMD4A SAMHD1 SAMSN1 SAP30 SARAF SASH1 SAT1 SCARA3 SCARB1 SCARB2 SCCPDH SCD SCLT1 SCRN1 SDC2 SDC4 SDCBP SDCCAG8 SDHAF4 SDK1 SEC11A SEC11C SEC14L1 SEC24D SEL1L3 SELENOP SELPLG SEMA3A SEMA3D SEMA4B SEMA4D SEPSECS SEPTIN11 SEPTIN9 SERINC1 SERPINE1 SERPINE2 SERPINH1 SERPINI2 SETX SFMBT2 SFXN5 SGCD SGIP1 SGK1 SGPP1 SH2B3 SH3BGR SH3BGRL SH3BP5 SH3D19 SH3GL3 SH3KBP1 SH3PXD2B SH3RF3 SH3TC1 SH3TC2 SHMT1 SHROOM1 SHROOM3 SHROOM4 SHTN1 SIAH2 SIPA1 SIPA1L2 SIRT2 SKAP2 SKIL SLA SLAIN1 SLC11A1 SLC12A2 SLC14A1 SLC15A2 SLC15A4 SLC16A3 SLC16A9 SLC1A2 SLC1A3 SLC1A4 SLC22A15 SLC22A23 SLC22A5 SLC24A2 SLC25A18 SLC25A29 SLC25A33 SLC25A37 SLC25A48 SLC27A1 SLC2A12 SLC2A5 SLC2A9 SLC30A10 SLC31A2 SLC35F3 SLC35F5 SLC35G2 SLC36A1 SLC38A2 SLC38A9 SLC39A11 SLC39A12 SLC3A2 SLC44A1 SLC44A3 SLC4A4 SLC4A7 SLC5A11 SLC6A1 SLC6A11 SLC7A11 SLC7A2 SLC7A6 SLC8A1 SLC9A9 SLCO1A2 SLCO1C1 SLCO2B1 SLCO3A1 SLF2 SLFN11 SMAD1 SMAD2 SMAD9 SMAP2 SMARCD3 SMC4 SMCHD1 SMCO4 SMURF2 SNAP23 SNAP25 SNCA SNCAIP SNED1 SNTA1 SNTB1 SNX1 SNX13 SNX29 SNX30 SNX9 SOAT1 SOCS6 SORBS1 SORCS2 SORCS3 SORL1 SORT1 SOX5 SOX9 SP100 SP140 SPACDR SPAG1 SPAG16 SPARCL1 SPATA6 SPATA6L SPCS3 SPECC1 SPI1 SPIN1 SPIRE1 SPNS2 SPOCK1 SPOCK2 SPOCK3 SPON1 SPOPL SPP1 SPRING1 SPRY2 SPTBN1 SPTLC2 SQSTM1 SRCIN1 SRGAP2 SRGAP2B SRGAP2C SRGN SRPK2 SRSF11 SRSF7 SSH1 SSH2 ST18 ST6GAL1 ST6GALNAC3 ST7 ST8SIA4 STAB1 STAG1 STARD3 STAT5A STAT6 STK10 STK33 STK4 STMN1 STON2 STOX1 STT3B STX6 STX7 STXBP3 STXBP5 SULF1 SUN2 SUPT3H SUSD1 SUSD6 SVIP SWAP70 SYBU SYNDIG1 SYNE1 SYNGAP1 SYNGR2 SYNJ2 SYNM SYNPO2 SYTL3 SYTL4 TACC1 TAF3 TAFA4 TAFA5 TAL1 TANC2 TASOR2 TBC1D12 TBC1D14 TBC1D22A TBC1D2B TBC1D4 TBC1D5 TBKBP1 TBL1X TBL1XR1 TBXAS1 TCAP TCF12 TCF7L1 TCF7L2 TDRD7 TEAD1 TENM2 TENM4 TENT4B TENT5A TERF2IP TET2 TEX15 TF TFEB TGFA TGFB1 TGFB2 TGFBR1 TGFBR2 TGFBR3 THEMIS2 THRB THSD7A TIAL1 TIGAR TIMMDC1 TIMP2 TIMP3 TLE1 TLR1 TLR10 TLR2 TLR5 TM6SF1 TM9SF2 TMC1 TMC6 TMC8 TMCC3 TMEFF2 TMEM117 TMEM131L TMEM132A TMEM140 TMEM144 TMEM150C TMEM151A TMEM156 TMEM165 TMEM178B TMEM232 TMEM235 TMEM243 TMEM47 TMEM65 TMEM98 TMIGD3 TMSB10 TMSB4X TMTC1 TMTC2 TMTC4 TNFAIP8 TNFSF13B TNIK TNR TNRC6A TNS3 TOB2 TOM1L2 TOMM20 TOP1 TP53BP2 TPCN1 TPD52L1 TPK1 TPM4 TPRG1 TPST1 TRAF3IP3 TRAK1 TRAK2 TRANK1 TREM2 TRIL TRIM14 TRIM22 TRIM36 TRNAU1AP TRNT1 TRPC4AP TRPM2 TRPM3 TRPS1 TSHZ2 TSPAN14 TTC7A TTLL7 TTPA TTYH1 TTYH2 TUBA1B TUBA1C TUBGCP3 TULP3 TUT7 TWF1 TXNDC16 TXNIP TYROBP UACA UBE2E2 UBE2H UBXN2B UGT8 UNC5B UNC5D UNC93B1 USP12 USP15 USP24 USP25 USP3 USP32 USP47 USP5 USP54 USP6NL USP8 UTY UVRAG VASH1 VAV1 VAV3 VEGFA VIM VPS13C VPS26A VPS8 VRK1 VRK2 VSTM2B VTI1A VWA3B VWA8 VXN WAC WASF3 WASHC4 WDFY4 WDPCP WDR17 WDR49 WFS1 WIPF1 WIPF2 WIPF3 WIPI1 WLS WNK1 WNK2 WNT2B WSB1 WWC1 WWOX WWP1 WWP2 WWTR1 XRCC5 YAP1 YARS1 YPEL2 YWHAB YWHAQ ZBTB20 ZBTB44 ZBTB7C ZC3HAV1 ZCCHC10 ZCCHC24 ZDHHC20 ZEB2 ZFC3H1 ZFHX3 ZFHX4 ZFP14 ZFP36L2 ZFYVE21 ZHX2 ZHX3 ZIC2 ZMYM2 ZNF100 ZNF124 ZNF138 ZNF141 ZNF148 ZNF207 ZNF273 ZNF331 ZNF33A ZNF33B ZNF345 ZNF423 ZNF516 ZNF521 ZNF536 ZNF618 ZNF638 ZNF644 ZNF652 ZNF710 ZNF804A ZNF804B ZNF846 ZNF98 ZNG1E ZNRF3
